Paper: PMC7690728
Gene lists read by software from the paper's tables and supplementary files (Rummagene). Names were converted to human gene symbols, whatever the organism studied; row order is not kept.

Column: microorganisms-08-01635.nxml--Gene
Caption: isomerase A (PPia) served as housekeeping genes. Primer sequences of genes are presented in **Table 1**  Primer SequencesCCL2CCL5CRAMPCXCL1CXCL10IFNγIL-12p40PPIATBPTNFαCp18S
Genes (7): CAMP, CCL2, CCL5, CXCL1, CXCL10, PPIA, TBP
